Paper: PMC7613519
Source: Rummagene, which extracts columns of genes from supplementary tables. Genes are given as human symbols even where the study used another organism, and not in the table's order.

Column: v1.xml--Target
Genes (13): CCR4, CCR6, CD19, CD24, CD27, CD38, CD4, CD8A, CXCR3, CXCR5, FOXP3, MME, SDC1
